Paper: PMC11757262 (part 3 of 5)
Source: Rummagene, which extracts columns of genes from supplementary tables. Genes are given as human symbols even where the study used another organism, and not in the table's order.

Column: Table4.xlsx-F-B_diff-id
Genes (961): A2M ABCA8 ABI3BP ACACB ACOX2 ACTA2 ACTC1 ACTG2 ADAM12 ADAM33 ADAMTS1 ADAMTS2 ADAMTS8 ADARB1 ADCY5 ADH1B ADORA2B ADRA2A ADRA2B ADRB3 AEBP1 AFF3 AGTR1 AIF1 AIM2 AKAP12 AKAP6 ALDH1B1 ALDH1L2 ALDH2 AMOT ANGPT1 ANGPTL1 ANGPTL2 ANK2 ANKRD35 ANLN ANTXR1 ANTXR2 ANXA3 AOC3 AOX1 AP1M2 AP1S2 APCDD1L APOD APOLD1 AQP1 ARHGEF17 ARL4C ARMCX1 ASB5 ASF1B ASPM ASPN ATAD2 ATP1A2 ATP8B2 AURKA AURKB AXIN2 AXL BAG2 BAIAP2L1 BARX2 BCHE BGN BHMT2 BIK BIN1 BIRC5 BNC1 BNC2 BOC BTG2 BUB1 BUB1B C14orf132 C19orf33 C1QA C1QTNF1 C1QTNF3 C1QTNF7 C1R C1S C1orf162 C1orf54 C1orf74 C3 C5AR1 C6orf141 C7 CA2 CA9 CACNA1C CACNA1H CACNB2 CADM3 CALD1 CAP2 CASP12 CASP14 CASQ2 CAV1 CBLC CBX6 CBX7 CCDC3 CCDC69 CCDC8 CCDC80 CCL11 CCL19 CCL2 CCL20 CCL21 CCNA2 CCNB1 CCNB2 CCND2 CCNF CD14 CD163 CD200 CD248 CD274 CD37 CD99L2 CDC20 CDC25A CDC50B CDCA2 CDCA3 CDCA4 CDCA5 CDCA7 CDCA8 CDCP1 CDH11 CDH19 CDH3 CDK5R1 CDKN1C CDKN2A CDKN3 CDO1 CDT1 CELSR2 CENPE CENPF CEP55 CES1 CETP CFD CGNL1 CH25H CHMP4C CHRDL1 CHRDL2 CHRM2 CHRM3 CHRNE CILP CILP2 CKAP2L CKB CKS2 CLCA2 CLDN1 CLDN11 CLDN5 CLDN7 CLEC11A CLEC3A CLIC4 CLIP3 CLU CMA1 CNFN CNN1 CNTN1 CNTNAP1 COL10A1 COL11A1 COL12A1 COL14A1 COL15A1 COL16A1 COL17A1 COL18A1 COL19A1 COL1A1 COL1A2 COL21A1 COL3A1 COL4A2 COL4A6 COL5A1 COL5A2 COL6A1 COL6A2 COL6A3 COL8A1 COL8A2 COLEC12 COMP COPZ2 COX7A1 CPA3 CPA4 CPNE6 CPVL CPXM1 CPXM2 CRB3 CREB3L1 CRHBP CRISPLD2 CRYAB CRYBB1 CRYGN CRYM CSDC2 CSF1R CSPG4 CSRP1 CSTA CTHRC1 CTSF CTSG CTSK CXCL10 CXCL11 CXCL12 CXCL14 CYBRD1 CYP1B1 CYP27A1 CYP2F1 CYS1 DAAM2 DAB2 DACT1 DACT3 DCHS1 DCN DDIT4L DDR2 DENND2A DEPDC1 DEPDC1B DES DIO2 DIRAS3 DIXDC1 DKKL1 DLC1 DMD DNAJB5 DNM1 DOCK11 DPT DPYSL2 DPYSL3 DRD4 DSC2 DSC3 DSEL DSG3 DSP DTL DTNA DUSP1 DZIP1 E2F7 EBF1 ECM2 EDIL3 EDNRA EDNRB EFEMP1 EFEMP2 EFHD1 EGR2 ELMO3 ELN EMCN EMILIN1 EML1 EMP3 ENTPD1 EPB41L3 EPDR1 EPHA3 EPYC ESM1 ETV4 EVC EZH2 F10 F12 F13A1 F2RL1 F2RL3 FAIM2 FAM107A FAM20C FAP FAT2 FBLN1 FBLN2 FBLN5 FBN1 FBXL22 FBXL7 FBXO32 FCER1A FGF10 FGF2 FGF7 FGFBP1 FGFR1 FGL2 FHL1 FILIP1 FILIP1L FKBP10 FLNA FLNC FMO1 FMOD FNBP1 FNDC1 FOLR2 FOSB FOXD1 FOXF1 FOXM1 FRY FRZB FSTL1 FUT3 FXYD3 FXYD6 FYN FZD7 GADD45B GALNT14 GAS1 GAS6 GAS7 GATA5 GATA6 GATM GBP6 GEM GFPT2 GFRA3 GHR GINS2 GJA4 GJB2 GJB3 GJB5 GJB6 GLI2 GLP2R GLT8D2 GNA14 GNA15 GNAO1 GNAZ GNG11 GNG7 GPC6 GPNMB GPR87 GPRASP1 GPX3 GREM1 GRHL1 GRHL2 GSN GSTM2 GSTM3 GSTM5 GSTO2 GULP1 GYG2 GYPC GYPE HAND1 HAND2 HAS3 HDC HEG1 HEPH HES2 HEYL HGF HIC1 HIF3A HLF HMCN1 HMGA2 HMMR HPD HPSE2 HR HRC HSD11B1 HSD17B6 HSPA12B HSPA2 HSPB2 HSPB3 HSPB6 HSPB7 HSPB8 HTRA1 HTRA3 ID1 ID4 IFITM2 IGF1 IGF2BP2 IGFBP4 IGFBP5 IGFBP7 IGSF3 IGSF9 IL10RA IL1A IL1R1 IL20RB IL33 IL6 INMT IQGAP2 IQGAP3 IRF6 IRX3 ISLR ITGA1 ITGA11 ITGA2 ITGA5 ITGA7 ITGA8 ITGB4 ITGBL1 ITIH5 ITM2A ITPR1 ITPR3 JAM2 JAM3 JAZF1 JPH2 JUP KCNE4 KCNH2 KCNJ8 KCNMA1 KCNMB1 KCTD12 KIAA1614 KIF11 KIF14 KIF20A KIF23 KIF2C KIF4A KIFC1 KIT KLF2 KLF5 KLF9 KLK10 KLK5 KLK6 KRT14 KRT15 KRT16 KRT19 KRT5 KRT6B KRT80 KRTAP1-5 KRTCAP3 KYNU LAD1 LAMA2 LAMA3 LAMA4 LAMB2 LAMB3 LAMC2 LDB2 LGALS1 LGI2 LIFR LIMS2 LIX1L LMCD1 LMNB2 LMO3 LMOD1 LOXL1 LOXL4 LPP LRCH2 LRFN5 LRIG1 LRP1 LRRC15 LRRC17 LRRC32 LTBP3 LUM LY86 LY96 LYPD3 MAD2L1 MAFB MAGEH1 MAL MAL2 MALL MAMDC2 MAN1C1 MAOB MAP1A MAP1B MAP7 MAPK13 MAPRE2 MATN2 MCAM MCM2 MCM4 MEF2C MEIS1 MEIS2 MEIS3 MELK MEOX2 MFAP4 MFAP5 MFGE8 MGP MITF MKI67 MKX MMD MMP2 MMP3 MMRN1 MN1 MOCOS MOXD1 MPP1 MRAS MRGPRF MS4A7 MSC MSLN MSRB3 MST1R MSX1 MT1M MXRA7 MYADM MYEOV MYH11 MYH3 MYL9 MYLK MYOCD MYOM1 NAP1L3 NCALD NCAM1 NCAPG NCKAP1L NCR3 NDN NEGR1 NEK2 NETO2 NEXN NFATC4 NFE2L3 NFIX NID1 NID2 NMU NMUR1 NNMT NPAS4 NPPC NPTX2 NR3C2 NR4A3 NRXN2 NTRK2 NUF2 NUP62CL NUPR1 NUSAP1 NXPH3 OAT OCIAD2 OGN OIP5 OLFM1 OLFML1 OLFML2B OLFML3 OMD OSR1 OSR2 OXT P2RX1 PALLD PALM PBK PCDH18 PCDH7 PCOLCE PCOLCE2 PCP4 PCSK5 PDE1A PDE1B PDE2A PDE7B PDE9A PDGFC PDGFD PDGFRA PDGFRB PDGFRL PDK4 PDLIM3 PDLIM7 PDPN PDZD4 PDZK1IP1 PDZRN3 PDZRN4 PECAM1 PEG3 PELI2 PERP PGM5 PI15 PI16 PI3 PID1 PITX2 PKD1L1 PKIG PKP1 PKP2 PKP3 PLA2G2A PLA2G5 PLAC9 PLEK2 PLEKHA4 PLEKHO1 PLK1 PLN PLSCR4 PLTP PMAIP1 PMP22 PODN POPDC2 POSTN PPP1R12B PPP1R14A PPP1R14C PPP1R3C PRC1 PRDM6 PRELP PRICKLE1 PRICKLE2 PRKD1 PROK1 PROM2 PROS1 PRRG4 PRRX1 PRRX2 PRSS23 PRUNE2 PSAT1 PTCH2 PTGDS PTGER2 PTGER3 PTGFR PTGIS PTGS1 PTHLH PTK6 PTN PTTG1 PTX3 PYGM RAB23 RAB25 RAB38 RAB3IL1 RAB9B RAI2 RAMP1 RANBP3L RARRES2 RASA3 RASGRP2 RASL12 RASSF2 RBM24 RBMS3 RBP7 RBPMS RBPMS2 RCN3 RCSD1 RCVRN RECK REEP1 REEP2 RERG RGL1 RGS1 RGS11 RGS2 RGS20 RGS4 RGS5 RHCG RHOB RHOJ RHOU RHOV RNASE1 RNASE4 RNASE6 RNASE7 RNF150 ROR1 ROR2 RRM2 RSPO1 RSPO3 RTN4RL2 RUNX1T1 RUSC2 S100A14 S100A2 S100A7 S100A7A SACK1A SACK1B SACK1C SACK1H SAMD11 SAMD9 SBSN SCARA3 SCARA5 SCARF2 SCEL SCG2 SCNN1A SCRG1 SCT SCUBE2 SDC2 SELE SELENBP1 SELP SERPINB13 SERPINB2 SERPINB3 SERPINB4 SERPINB5 SERPINE2 SERPINF1 SERPING1 SFN SFRP1 SFRP2 SFRP4 SGCA SGCD SGCE SH2D3A SH3PXD2B SH3RF2 SLC22A17 SLC24A3 SLC2A1 SLC2A3 SLC2A4 SLC40A1 SLC43A1 SLC45A1 SLC6A14 SLC9A9 SLCO2B1 SLIT2 SLIT3 SLPI SMARCD3 SMOC2 SMTN SMTNL2 SNAP25 SOD3 SOHLH2 SORBS1 SORBS2 SORCS2 SOX15 SOX17 SOX9 SPAG5 SPARC SPARCL1 SPC25 SPINK5 SPOCK1 SPON1 SPRR1B SPRY1 SRMS SRPX SSPN ST6GALNAC5 STAB1 STARD8 STIL STON1 STXBP6 SULF1 SULT2B1 SVIL SYNGR1 SYNPO2 SYT11 TACC1 TACR2 TAGLN TBX2 TCEAL2 TCEAL3 TCEAL7 TCF21 TCF4 TCF7L1 TCN1 TFAP2A TFAP2C TFCP2L1 TGFA TGFB1I1 TGFB3 TGFBR3 TGM1 TGM2 THBS1 THBS2 THBS4 THY1 TIMD4 TIMP2 TIMP3 TIPE3 TK1 TLE2 TMEM100 TMEM119 TMEM130 TMEM154 TMEM158 TMEM171 TMEM176A TMEM47 TMOD1 TMPRSS2 TMT1A TMTC1 TNC TNFAIP6 TNFRSF10A TNFRSF13C TNFRSF19 TNFSF4 TNNT1 TNS1 TNS4 TOP2A TP53INP2 TPM1 TPM2 TPO TPSB2 TPST1 TPX2 TRIM29 TRIP13 TROAP TRPC1 TSC22D3 TSHZ3 TSPAN18 TSPAN2 TSPAN4 TSPAN7 TSPYL2 TTK TULP2 TWIST1 TWIST2 TYROBP UBE2C UBE2T UCHL1 UGT8 UHRF1 UPK1A UPK3A VASN VCAM1 VCAN VENTX VIM VSNL1 WFDC1 WIPF1 WNT2 XDH XPNPEP2 ZBTB16 ZEB1 ZEB2 ZFPM2 ZIC2 ZNF165 ZNF185 ZNF25 ZNF491 ZNF521 ZNF750 ZSCAN18

Column: Table4.xlsx-D-C_diff-id
Genes (1210): AANAT ABAT ABCB11 ABCC12 ABCC3 ABCD2 ABCG5 ACMSD ACOT11 ACOX1 ACOXL ACP6 ACR ACSL5 ACTL6B ACTL7A ACTN3 ACY1 ADAM19 ADAMTSL5 ADARB2 ADCY7 ADCY8 ADRA1B ADRA2B AFM AFP AGR2 AGRP AKAP6 AKR1C2 AKR1C3 ALAS1 ALDH1A1 ALDH1L1 ALDH1L2 ALDH3B2 ALDH4A1 ALDH5A1 ALOX5 ALOX5AP ALPI ALX4 AMBP AMELX AMIGO2 AMOT ANXA1 ANXA10 ANXA3 ANXA5 AP1M2 AP1S2 APCDD1L APOD APOF APOL1 APOL4 APOL5 AQP10 AQP3 AR ARHGAP23 ARHGAP27 ARHGDIB ARHGDIG ARHGEF10L ARHGEF4 ARL14 ARL4C ARL5C ARSF ARSI ARSJ ASB10 ASB11 ASB15 ASCC2 ASIP ASPM ATF7IP2 ATP1A4 ATP2A1 ATP2C2 ATP8B1 AVP AXL B3GNT3 B4GALNT1 BAG2 BAMBI BATF BCAS1 BCAT1 BCAT2 BEST4 BHMT BIN1 BMP10 BMP3 BNC1 BOLL BSN BTBD16 BTG2 BTN1A1 C11orf42 C19orf33 C1QA C1QB C1QC C1orf116 C20orf144 C22orf23 C22orf31 C3orf62 C8G C9 C9orf43 C9orf57 CA5A CAB39L CACNA1F CACNG2 CALR3 CAMK2N1 CAPN13 CAPN5 CAPNS2 CAPS CARD11 CASP12 CASQ1 CAV1 CBLC CCDC116 CCDC42 CCDC54 CCDC70 CCDC80 CCDC83 CCDC87 CCL4 CCNA1 CCR7 CD109 CD14 CD163 CD24 CD274 CD44 CD96 CDA CDC14C CDC20 CDC25B CDC42EP5 CDC50B CDCA7 CDCA7L CDH1 CDH20 CDH26 CDK5R1 CDK6 CDKN3 CDX4 CDY1 CEACAM1 CEACAM6 CEACAM8 CEBPA CERK CETP CFL2 CGN CHAT CHIA CHRM1 CHRM2 CHRNB4 CHRNE CHST11 CIROZ CLCA4 CLDN16 CLDN23 CLDN4 CLDN7 CLEC12B CLIC3 CLIC4 CLIC6 CMYA5 CNGA1 CNGA3 CNKSR1 CNTN3 CNTNAP2 COL17A1 COL19A1 COL6A2 COMT CORO1C CP CPA4 CPNE6 CPVL CRABP2 CRB2 CRB3 CRH CRHBP CRISP3 CROT CRTAC1 CRX CRYAA CRYBA1 CRYBA2 CRYBA4 CRYBB1 CRYGA CRYGB CRYGN CSF1R CSH1 CSRP3 CST6 CST8 CST9 CST9L CSTB CSTL1 CTHRC1 CTNNAL1 CTSE CTSH CTXN3 CXADR CXCL10 CYB5A CYBB CYBRD1 CYP1A1 CYP24A1 CYP26B1 CYP2F1 CYP2J2 CYP3A5 CYP4B1 CYP4F12 CYP4F8 CYP7A1 DAPK1 DAPK3 DCBLD2 DCST1 DDI1 DDX4 DEFA4 DEFB108B DEFB114 DEFB121 DEFB123 DEFB127 DEGS1 DEGS2 DENND2D DEPDC7 DGAT2 DHRS2 DHRS3 DIAPH3 DKKL1 DLEU7 DLL1 DMRTA1 DMRTB1 DNAJA4 DNAJC5G DND1 DPP4 DPYD DPYSL3 DRD3 DRD4 DSC2 DSC3 DSE DSG3 DTX4 DUOX2 DUOXA2 DUSP21 DYDC1 E2F7 EDARADD EEF1A2 EFEMP1 EHF EIF5A2 ELF3 ELF5 ELOVL4 ELSPBP1 EMP3 EMX2 ENTPD3 EPB41L1 EPB42 EPHA1 EPHB6 EPN3 EPS8L1 ERBB2 ERBB3 ERN2 EVPL EVX1 F13B F2 F2RL3 F3 FA2H FAAH FABP6 FAM20C FAM24A FAM3B FAM3D FAM43A FAM47A FAM47B FAM9A FBLN1 FBN2 FBP1 FBXO5 FCER1G FCGR2A FCRLB FGD3 FGF10 FGF3 FGF8 FGFBP1 FGFR3 FHL1 FIGLA FKBP5 FLNA FLRT3 FMNL2 FN1 FN3K FNDC7 FOXA1 FOXB1 FOXD1 FOXE3 FOXJ1 FOXQ1 FRRS1 FRY FSHR FUCA1 FUT3 FXYD3 FXYD4 G6PC2 GAB4 GABBR2 GABRA1 GABRA6 GABRR3 GADL1 GAL GAL3ST3 GALNT1 GALNTL5 GALR1 GALR3 GARIN3 GAS1 GAS2L2 GATA2 GATA3 GBP6 GCM2 GCNT1 GDF15 GDPD3 GFPT2 GGT6 GJB4 GJB6 GLI4 GLIPR1 GLP2R GLRA1 GNAT2 GNB4 GNG4 GOLT1A GP9 GPD1L GPHB5 GPR15LG GPR160 GPR31 GPR45 GPR61 GPR68 GPRC5A GPRC5C GPX2 GRB7 GRHL1 GRHL2 GRHL3 GRID2 GRIK4 GRIN2B GRK1 GRK7 GSC GSTM2 GUCA2B GUCY2C GYPE GYS2 HAND2 HAPLN4 HAS3 HBQ1 HCK HCRT HCRTR2 HERC5 HES1 HES2 HHATL HMGA2 HMGCS2 HNMT HORMAD2 HOXA13 HOXB3 HOXB8 HOXD11 HOXD12 HOXD13 HPD HPSE HRC HRH4 HS3ST1 HS3ST3A1 HS3ST3B1 HS3ST6 HS6ST2 HSD17B14 HSD17B2 HSH2D HTN1 HTN3 HTR1A HTR3C HYCC1 IAPP ICA1 ICAM4 ID1 IDH1 IDI2 IFI16 IFI27 IFI44 IFIT1 IFITM1 IFITM3 IFNA16 IFNA2 IFNA21 IFNA4 IFNA7 IFNA8 IFNW1 IGF2BP2 IGFBP3 IGFBP6 IGFL1 IKZF2 IL17F IL20RA IL20RB IL23R IL25 IL27 IL3 IL9 IL9R ILDR1 IMPA2 INA INPP4B INSL5 INSL6 INSRR IQCF2 IQCF3 IRAK2 IRGC ISX ISYNA1 IVL IZUMO1 KATNAL1 KCNA6 KCNA7 KCNG2 KCNH1 KCNH4 KCNJ15 KCNK16 KCNK4 KCNN4 KCNQ1 KCNV2 KCTD12 KIAA0408 KIAA1614 KIF24 KIF2B KLF13 KLF5 KLHDC7A KLHL1 KLHL11 KLK10 KLK11 KLK5 KLK6 KLK7 KLK8 KREMEN1 KRT1 KRT13 KRT14 KRT16 KRT18 KRT19 KRT20 KRT23 KRT27 KRT3 KRT33A KRT35 KRT36 KRT5 KRT6B KRT7 KRT71 KRT72 KRT73 KRT75 KRT8 KRT84 KRTAP1-5 KRTAP17-1 KRTAP3-1 KRTAP3-3 KRTAP4-12 KRTAP4-4 KRTAP4-7 KRTAP9-4 KRTAP9-8 KRTCAP3 L1CAM LAD1 LAMA3 LBX1 LCE3D LCN1 LCN2 LCTL LDAF1 LDHAL6B LDLRAD3 LECT2 LGALS4 LGI1 LHX5 LIM2 LIPH LLGL2 LMAN1L LMX1A LNX1 LOX LPIN3 LRG1 LRIG1 LRRC19 LRRC3 LSR LTB4R2 LUZP4 LYG2 LYPD4 LYPD6 MAF MAFB MAGEA4 MAGEA6 MAGEB3 MAGEB6 MAL MAL2 MAN1C1 MANEAL MANSC1 MAOA MAP1B MAP2 MAST1 MAT1A MBL2 MC3R MC5R MCF2L MCOLN3 ME1 MFAP3L MGAT1 MGST2 MID1 MLANA MLC1 MLNR MLPH MMEL1 MMP12 MMP15 MMP20 MMP26 MMP27 MMP28 MMP9 MMRN2 MN1 MOGAT3 MOS MPP1 MRGPRX2 MS4A4A MSH4 MSMB MSN MSX2 MT1E MT1F MT1G MT1H MT1M MT1X MT2A MTHFD2 MTNR1A MTNR1B MUC1 MUC20 MUC7 MYBPH MYC MYH1 MYH13 MYH14 MYH6 MYH7 MYL2 MYLIP MYLK2 NADSYN1 NANOS2 NCF2 NCR3 NDRG2 NEFL NEIL3 NEUROG1 NEUROG2 NFIL3 NHSL3 NKX1-1 NKX6-2 NLRP13 NLRP6 NMBR NMT2 NMU NMUR1 NNMT NOD2 NOX3 NPAS2 NPAS4 NPFF NPPC NPTXR NPY2R NR2F6 NR3C1 NRCAM NT5E NTN4 NTSR2 NUDT11 OBP2A ODC1 OGFRL1 OMP ONECUT1 OPN4 OPRD1 OR10A4 OR10C1 OR10H2 OR10J1 OR11A1 OR12D3 OR2A4 OR2B3 OR2C1 OR2C3 OR2F2 OR2J3 OR2K2 OR2L13 OR2S2 OR2W1 OR3A2 OR51M1 OR52A1 OR5I1 OR5K1 OR6A2 OR6B1 OR7A17 OR7C2 OR8D1 OSBPL6 OSMR OTOF OVGP1 OVOL1 OXCT1 OXT P2RY4 PADI3 PAPOLB PAQR9 PCDH1 PCDH15 PCDHA2 PCDHB1 PCDHGB6 PCDHGC4 PCDHGC5 PCOLCE2 PCP4L1 PCSK9 PDCL2 PDE10A PDE6C PDE6H PDE9A PDGFC PGAM2 PGBD1 PGBDF PGCKA1 PHF19 PHLDB3 PHOSPHO1 PHOX2B PI3 PIGR PIK3C2B PIK3CD PITX3 PKD1L1 PKIA PKP1 PLA2G2A PLA2G2F PLA2G4D PLAGL1 PLAT PLCD1 PLCE1 PLEKHA6 PLEKHA7 PLEKHF1 PLEKHG6 PLEKHH1 PLS1 PLSCR2 PMAIP1 PNCK PNMA1 PNMT PNPLA5 POF1B POLR3E POPDC3 POSTN POU3F4 POU4F3 PPARG PPEF2 PPFIBP2 PPL PPM1H PPP1R14C PPP1R3A PPP1R3C PPP2R2C PPP3R2 PRAME PRG3 PRKCD PRM3 PROK1 PROM2 PROZ PRR15 PRRX1 PRSS2 PRSS21 PRSS22 PRSS8 PRTFDC1 PSCA PSIP1 PSORS1C2 PTCH2 PTCHD1 PTGES PTGS1 PTH PTHLH PTK6 PTPRCAP PTPRM PTPRR PTPRU PTPRZ1 PTTG1 PTX3 PURB PVALB PXT1 PYGM R3HDML RAB11FIP1 RAB11FIP4 RAB15 RAB17 RAB25 RAG2 RAP1GAP RAPGEFL1 RARRES1 RASEF RBP1 RBPJL RBPMS RCVRN REEP6 RETN RETNLB RFPL1 RGS16 RGS20 RHBG RHOU RHPN1 RLBP1 RNASE11 RNF128 RNF133 RNF148 ROR2 RP1L1 RPS8 RRAD RSPO1 RTN4RL2 RUNX3 RXFP2 RXFP3 S100A4 S100A6 S100A7 S100P SACS SAMD12 SBK1 SBSN SCCPDH SCEL SCG5 SCGB1D1 SCIN SCN1A SCNN1B SCNN1G SCT SCUBE2 SDC1 SEMA3C SEMA3F SEMA5A SEMA6A SERINC2 SERPINA2 SERPINB12 SERPINB13 SERPINB2 SERPINB3 SERPINB4 SERPINB7 SERPINB9 SERPINE2 SFRP2 SFT2D3 SGCE SGK2 SH2D3A SH2D4A SH3GLB2 SH3YL1 SHANK1 SHH SHOX SHROOM1 SIDT1 SIRPA SIX6 SLC13A1 SLC14A1 SLC15A1 SLC16A1 SLC16A5 SLC17A3 SLC17A6 SLC1A6 SLC22A6 SLC22A9 SLC25A31 SLC27A2 SLC29A3 SLC2A10 SLC2A3 SLC2A4 SLC2A6 SLC30A2 SLC32A1 SLC37A1 SLC38A5 SLC39A14 SLC43A3 SLC44A3 SLC44A4 SLC45A1 SLC45A3 SLC4A11 SLC5A4 SLC6A15 SLC6A7 SLC7A11 SLC7A13 SLC9A2 SLC9A3 SLCO1B3 SLFN11 SLITRK6 SMAD6 SMCP SNAI2 SNCB SNCG SOHLH2 SORL1 SOX10 SOX14 SOX21 SOX9 SP6 SP7 SPACA3 SPAG4 SPATA19 SPDYA SPG7 SPHK1 SPIN2A SPINK1 SPINT1 SPINT2 SPMAP2 SPMIP8 SPO11 SPOCD1 SPP1 SPP2 SPRR1A SPRR1B SPRR2G SPRR3 SPTA1 SPZ1 SRC SRGN SRMS SRPX SRPX2 SRY SSH3 ST14 ST3GAL1 ST3GAL4 ST3GAL5 ST3GAL6 ST6GALNAC1 STAP2 STH STMN3 STX2 STXBP1 SULF2 SULT2A1 SYT8 SYTL1 SYTL2 SYTL5 TAAR1 TAAR2 TAAR5 TAAR8 TAAR9 TACR3 TACSTD2 TAF4B TAS1R2 TAS2R13 TAS2R3 TAS2R4 TAS2R40 TAS2R41 TAS2R7 TAS2R8 TBR1 TBX1 TBX2 TBX22 TBX3 TCF7L1 TCN1 TEAD4 TECTB TEKT1 TESC TEX12 TFDP3 TFF1 TFF2 TGFBI TGFBR3 TGM1 TH THRB TIMD4 TINAGL1 TJP3 TKTL2 TLE2 TM7SF2 TMC1 TMC2 TMC4 TMC6 TMC7 TMCO2 TMEM125 TMEM130 TMEM139 TMEM154 TMEM163 TMEM26 TMEM38B TMEM40 TMEM45B TMEM47 TMEM51 TMEM63A TMEM97 TMPRSS2 TMPRSS4 TMT1A TNC TNFAIP2 TNFRSF13C TNFRSF21 TNNC1 TNNI2 TNNT1 TNP2 TOB1 TOX TPH2 TPO TRAK1 TREH TREML1 TREML2 TRHR TRIM31 TRIM50 TRIM54 TRIML1 TRPM1 TRPM4 TRPM5 TRPS1 TSPAN1 TSPAN12 TSPAN15 TSPAN6 TSPAN7 TSSK2 TST TTLL2 TUBB2B TUBB6 TULP2 TXNIP TXNRD1 TYMS TYROBP UBE2E2 UBQLN3 UCHL1 UCP1 UCP2 UGT1A1 UGT8 UMOD UNC93A UPK1A UPK1B UPK2 UPK3A UROC1 USP26 USP29 UTS2R VENTX VGLL1 VILL VIM VIPR1 VN1R2 VN1R5 VSIG2 VSIG4 VSNL1 VSTM1 VWC2 WDR64 WFDC11 WFDC2 WNT1 WNT7B WNT8A WWC2 XBP1 XKR7 ZBED2 ZBTB32 ZC3H11D ZIM3 ZNF157 ZNF429 ZNF432 ZNF436 ZNF440 ZNF486 ZNF491 ZNF549 ZNF552 ZNF626 ZNF804B ZNF91 ZP4 ZSCAN10 ZSWIM2 ZSWIM4

Column: Table4.xlsx-E-C_diff-id
Genes (644): AANAT ABCB11 ABCC12 ABCD2 ABCG5 ABI3BP ACMSD ACR ACTA2 ACTC1 ACTG2 ACTL6B ACTL7A ACTN3 ACY1 ADAMTS2 ADAMTSL5 ADARB2 ADCY8 ADRA1B ADRA2B AEBP1 AFM AFP AGRP AKAP6 ALDH1A1 ALDH2 ALPI ALX4 AMBP AMELX AMOT AOC3 APOD APOF APOL5 AQP10 ARHGDIG ARL5C ARSF ASB10 ASB11 ASB15 ASIP ASPN ATP2A1 AVP BEST4 BMP10 BOLL BSN BTN1A1 C11orf42 C1R C1S C20orf144 C22orf23 C22orf31 C3orf62 C7 C8G C9 C9orf43 C9orf57 CA5A CA9 CACNA1F CACNG2 CALD1 CALR3 CASP12 CASQ2 CCDC116 CCDC42 CCDC54 CCDC70 CCDC80 CCDC83 CCDC87 CCL11 CCL19 CCL2 CCL21 CD163 CDC14C CDH11 CDH20 CDX4 CDY1 CEACAM8 CHAT CHIA CHRDL2 CHRM1 CHRNB4 CHRNE CILP CIROZ CLDN16 CLEC12B CNGA3 CNN1 COL10A1 COL11A1 COL14A1 COL16A1 COL19A1 COL1A1 COL1A2 COL3A1 COL5A1 COL6A1 COL6A2 COL6A3 COL8A1 COL8A2 COLEC12 COMP COXFA4L2 CPA3 CPNE6 CPXM1 CPXM2 CRB2 CRHBP CRISPLD2 CRX CRYAA CRYAB CRYBA1 CRYBA2 CRYBA4 CRYGA CRYGB CRYGN CSH1 CSRP3 CST8 CST9 CST9L CSTL1 CTHRC1 CTSK CTXN3 CXCL12 CYBRD1 CYP1B1 CYP2F1 CYP7A1 DACT1 DCN DCST1 DDI1 DDX4 DEFA4 DEFB108B DEFB114 DEFB121 DEFB123 DEFB127 DES DKKL1 DLEU7 DMRTA1 DMRTB1 DNAJC5G DND1 DPT DPYSL3 DRD3 DUSP21 DYDC1 EEF1A2 EFEMP1 ELN ELSPBP1 EMILIN1 EPB42 EVI2A F13A1 F13B F2 FAM24A FAM47A FAM47B FAM9A FAP FBN1 FGF10 FGF3 FGF8 FGL2 FHL1 FIGLA FLNC FMOD FNDC1 FNDC7 FOXB1 FOXE3 FRRS1 FSHR FXYD6 G6PC2 GAB4 GABRA1 GABRA6 GABRR3 GADL1 GAL3ST3 GALNTL5 GALR1 GALR3 GARIN3 GAS1 GAS2L2 GAS6 GCM2 GEM GFPT2 GJB4 GLI4 GLP2R GLRA1 GLT8D2 GNAT2 GP9 GPC6 GPHB5 GPR31 GPR45 GPR61 GREM1 GRID2 GRIK4 GRIN2B GRK1 GRK7 GSC GUCA2B GUCY2C GYPE GYS2 HAPLN4 HBQ1 HCRT HCRTR2 HEPH HHATL HLA-DQA1 HORMAD2 HOXD12 HPD HRC HRH4 HSPB6 HTN1 HTN3 HTR1A HTR3C HTRA3 IAPP ICAM4 IDI2 IFNA16 IFNA2 IFNA21 IFNA4 IFNA7 IFNA8 IFNW1 IGFBP5 IL17F IL23R IL25 IL27 IL3 IL9 INSL5 INSL6 INSRR IQCF2 IQCF3 IRGC ISLR ISX IZUMO1 KCNA6 KCNA7 KCNG2 KCNH1 KCNH4 KCNK16 KCNK4 KCNV2 KIAA0408 KIAA1614 KIF24 KIF2B KLHL1 KLHL11 KREMEN1 KRT27 KRT3 KRT33A KRT35 KRT36 KRT71 KRT72 KRT73 KRT84 KRTAP1-5 KRTAP17-1 KRTAP3-1 KRTAP3-3 KRTAP4-12 KRTAP4-4 KRTAP4-7 KRTAP9-4 KRTAP9-8 LBX1 LCN1 LCTL LDHAL6B LECT2 LGI1 LHX5 LIM2 LMAN1L LMOD1 LMX1A LPIN3 LRRC15 LRRC17 LRRC19 LRRC3 LTB4R2 LUM LUZP4 LYG2 LYPD4 LYZ MAGEB3 MAGEB6 MAST1 MAT1A MBL2 MC3R MC5R MFAP4 MFAP5 MGP MLANA MLC1 MLNR MMP11 MMP2 MMP20 MMP26 MMP27 MOGAT3 MOS MOXD1 MRGPRF MRGPRX2 MSH4 MSRB3 MTNR1A MTNR1B MUC7 MXRA5 MYBPH MYH1 MYH11 MYH13 MYH6 MYH7 MYL2 MYL9 MYLK MYLK2 NANOS2 NCR3 NEUROG1 NEUROG2 NEXN NKX1-1 NKX6-2 NLRP13 NLRP6 NMBR NMUR1 NNMT NOX3 NPAS4 NPFF NPPC NPY2R NTSR2 NUPR1 OBP2A OGN OLFML3 OMP ONECUT1 OPN4 OPRD1 OR10A4 OR10C1 OR10H2 OR10J1 OR11A1 OR12D3 OR2A4 OR2B3 OR2C1 OR2C3 OR2F2 OR2J3 OR2K2 OR2L13 OR2S2 OR2W1 OR3A2 OR51M1 OR52A1 OR5I1 OR5K1 OR6A2 OR6B1 OR7A17 OR7C2 OR8D1 OTOF OXT P2RY4 PAPOLB PAQR9 PCDH15 PCDHA2 PCDHB1 PCDHGB6 PCDHGC4 PCDHGC5 PCOLCE PCP4 PDCL2 PDE6C PDE6H PDGFRA PDLIM3 PDZRN3 PGAM2 PGBDF PGM5 PHOSPHO1 PHOX2B PITX3 PKD1L1 PLA2G4D PLN PLSCR2 PMP22 PNPLA5 PODN POLR3E POSTN POU3F4 POU4F3 PPEF2 PPP1R3A PPP3R2 PRELP PRG3 PRM3 PROK1 PROZ PRRX1 PTGDS PTGIS PTGS1 PTH PTPRCAP PURB PXT1 PYGM R3HDML RAG2 RAMP1 RARRES2 RASL12 RBPJL RCVRN RETNLB RFPL1 RGS1 RLBP1 RNASE11 RNF133 RNF148 RP1L1 RSPO1 RTN4RL2 RXFP2 RXFP3 S100A2 SCGB1D1 SCN1A SERPINA2 SERPINB12 SERPINF1 SFRP1 SFRP2 SFRP4 SFT2D3 SHANK1 SHOX SIX6 SLC13A1 SLC17A3 SLC17A6 SLC22A6 SLC22A9 SLC25A31 SLC32A1 SLC45A1 SLC5A4 SLC6A7 SLC6A8 SLC7A13 SLC9A3 SLITRK6 SMCP SMOC2 SNCB SOHLH2 SOX10 SOX14 SOX21 SP7 SPACA3 SPARCL1 SPATA19 SPDYA SPG7 SPIN2A SPMAP2 SPO11 SPOCK1 SPON1 SPP2 SPTA1 SPZ1 SRPX SRY STH SULF1 SYNPO2 TAAR1 TAAR2 TAAR5 TAAR8 TAAR9 TACR3 TAGLN TAS1R2 TAS2R13 TAS2R3 TAS2R4 TAS2R40 TAS2R41 TAS2R7 TAS2R8 TBR1 TBX22 TCN1 TECTB TEKT1 TEX12 TFDP3 TFF1 TGFB3 THBS2 TIMD4 TIMP2 TKTL2 TMC1 TMC2 TMCO2 TMEM119 TMEM26 TNFRSF13C TNP2 TPH2 TPM2 TPO TPSB2 TREH TREML1 TREML2 TRHR TRIM50 TRIM54 TRIML1 TRPM1 TRPM5 TSSK2 TTLL2 TULP2 TYROBP UBQLN3 UCP1 UGT1A1 UMOD UNC93A UROC1 USP26 USP29 UTS2R VCAM1 VCAN VIM VN1R2 VN1R5 VSTM1 VWC2 WDR64 WFDC11 WNT1 WNT8A XBP1 XKR7 ZBTB32 ZC3H11D ZIM3 ZNF157 ZNF429 ZNF491 ZNF549 ZNF804B ZP4 ZSCAN10 ZSWIM2

Column: Table4.xlsx-F-C_diff-id
Genes (1609): A2M ABCA8 ABCC9 ABI3BP ABL1 ACACB ACAT1 ACOT11 ACOX1 ACOX2 ACOXL ACP6 ACSL5 ACTA2 ACTC1 ACTG2 ACTN1 ACVRL1 ADAM12 ADAM19 ADAM33 ADAMDEC1 ADAMTS1 ADAMTS12 ADAMTS14 ADAMTS16 ADAMTS2 ADAMTS4 ADAMTS5 ADAMTS6 ADAMTS8 ADAMTS9 ADARB1 ADCY4 ADCY5 ADCY9 ADCYAP1 ADH1B ADPRH ADRA2A ADRB3 AEBP1 AFAP1 AFF3 AGMAT AGR2 AGT AGTR1 AHNAK AIF1 AKAP12 AKAP13 AKR1C3 ALDH1A1 ALDH1A3 ALDH1B1 ALDH1L2 ALDH2 ALDH3B2 ALDH4A1 ALDOC ALOX5AP AMOTL1 ANGPT1 ANGPTL1 ANGPTL2 ANK2 ANKRD29 ANKRD35 ANPEP ANTXR1 ANTXR2 ANXA1 ANXA10 ANXA5 ANXA6 AOAH AOC3 AOX1 AP1G2 AP1M2 AP1S2 APBB1IP APBB2 APCDD1L APOD APOE APOL1 APOLD1 AQP1 AQP3 AQP9 ARHGAP1 ARHGAP20 ARHGAP23 ARHGAP24 ARHGAP27 ARHGAP9 ARHGEF10 ARHGEF16 ARHGEF17 ARHGEF19 ARID5A ARID5B ARL4C ARMCX1 ARSI ARSJ ASB2 ASB5 ASCC2 ASF1B ASPN ATF3 ATF7IP2 ATP10B ATP1A2 ATP2B4 ATP2C2 ATP8B1 ATP8B2 ATP8B4 ATXN1 AURKA AURKB AXIN2 AXL B3GNT3 BAG2 BAIAP2L1 BCAS1 BCAT1 BCAT2 BCHE BCL2 BCL2A1 BDH1 BDKRB1 BGN BHMT BHMT2 BICC1 BID BIN1 BIN2 BIRC3 BMP1 BMP3 BNC2 BOC BSPRY BTBD16 BTK BUB1 BUB1B C14orf132 C19orf33 C1QA C1QB C1QC C1QTNF1 C1QTNF3 C1QTNF7 C1R C1S C1orf116 C1orf162 C1orf54 C2orf15 C3 C3AR1 C5AR1 C7 CA9 CACNA1C CACNA1H CACNA2D1 CACNB2 CADM3 CALD1 CALU CAMK2N1 CAP2 CAPN5 CAPNS2 CAPS CARD11 CASQ2 CAV1 CAV2 CBLC CBX2 CCDC102A CCDC3 CCDC69 CCDC8 CCDC80 CCL11 CCL13 CCL18 CCL19 CCL2 CCL21 CCL23 CCL4 CCL5 CCL8 CCNB1 CCNB2 CCND2 CCNE1 CCNF CCR1 CD109 CD14 CD163 CD19 CD1D CD2 CD200 CD209 CD24 CD248 CD27 CD300A CD37 CD38 CD44 CD48 CD53 CD69 CD72 CD74 CD79A CD79B CD84 CD86 CD93 CD99 CD99L2 CDC20 CDC25A CDC42EP3 CDC50B CDCA3 CDH1 CDH11 CDH19 CDH2 CDH26 CDH5 CDK6 CDKN1C CDO1 CDS1 CDT1 CEACAM1 CEACAM7 CEBPA CENPF CENPM CERK CES1 CFD CFH CFI CFL2 CGN CGNL1 CH25H CHI3L1 CHI3L2 CHMP4C CHN1 CHRD CHRDL1 CHRDL2 CHRM3 CHST11 CHST3 CILP CKB CLC CLCA4 CLDN11 CLDN23 CLDN4 CLDN5 CLDN7 CLEC10A CLEC11A CLEC3A CLEC4A CLIC2 CLIC4 CLIP3 CLIP4 CLMB CLU CMA1 CNGA1 CNKSR1 CNN1 CNN3 CNTN1 CNTNAP1 COL10A1 COL11A1 COL12A1 COL13A1 COL14A1 COL15A1 COL16A1 COL18A1 COL1A1 COL1A2 COL21A1 COL3A1 COL4A1 COL4A2 COL4A6 COL5A1 COL5A2 COL5A3 COL6A1 COL6A2 COL6A3 COL8A1 COL8A2 COLEC12 COMP COPZ2 CORO1C CORO2A COX7A1 COXFA4L2 CPA3 CPE CPNE8 CPVL CPXM1 CPXM2 CR2 CRB3 CREB3L1 CRH CRISPLD2 CRTAC1 CRTAP CRYAB CRYM CSDC2 CSF1R CSF2RB CSF3 CSPG4 CSRP1 CST7 CSTA CSTB CTHRC1 CTLA4 CTNNAL1 CTSB CTSE CTSF CTSG CTSK CX3CL1 CXADR CXCL12 CXCL13 CXCL14 CXCL2 CXCL5 CXCR4 CYBB CYBRD1 CYGB CYP1B1 CYP24A1 CYP27A1 CYP2J2 CYP4B1 CYP4F11 CYP4F12 CYP4F3 CYP4F8 CYS1 CYTL1 DAAM2 DAB2 DACT1 DACT3 DBN1 DBNDD1 DCBLD2 DCHS1 DCN DDIT4L DDR2 DEGS1 DEGS2 DENND2A DENND2D DES DGAT2 DHCR7 DHRS13 DHRS2 DIO2 DIP2C DIRAS3 DIXDC1 DKK2 DKK3 DLC1 DLL1 DMD DNAJB4 DNAJB5 DNAJC12 DNM1 DOCK10 DOCK11 DOCK2 DOK2 DOK5 DOK6 DPP4 DPT DPYD DPYSL2 DPYSL3 DQX1 DSE DSEL DSTN DTNA DTX4 DUOX2 DUOXA2 DUSP1 DYSF DZIP1 E2F8 EBF1 EBF3 ECM1 ECM2 EDARADD EDIL3 EDNRA EDNRB EEF1A2 EFEMP1 EFEMP2 EFHD1 EGR1 EGR2 EGR3 EHD2 EIF5A2 ELF3 ELF5 ELMO1 ELMO3 ELN ELOVL6 EMCN EMILIN1 EML1 EMP1 EMP3 ENAH ENPEP ENPP1 ENPP2 ENTPD1 EPB41L2 EPB41L3 EPDR1 EPHA1 EPHA3 EPHB6 EPN3 EPS8L1 EPSTI1 EPYC ERBB2 ERBB3 ERN2 ESM1 ETV1 ETV4 EVC EVI2A EVI2B EVL EVPL EXOSC5 EYA1 F10 F11R F12 F13A1 F2R F2RL2 F3 FA2H FAAH FAAH2 FABP6 FADS3 FAIM2 FAM107A FAM20A FAM20C FAM3B FAM3D FAM43A FANCD2 FAP FAS FASN FAT4 FBLN2 FBLN5 FBN1 FBP1 FBXL22 FBXL7 FBXO17 FBXO32 FCER1A FCER1G FCGR2A FCGR2B FCN1 FCRLB FEZ1 FGF2 FGF7 FGFR1 FGFR3 FGL2 FHL1 FHL3 FHOD3 FILIP1 FILIP1L FKBP10 FKBP4 FKBP5 FLI1 FLNA FLNC FMO1 FMO2 FMOD FN1 FNBP1 FNDC1 FOLR2 FOS FOSB FOXA1 FOXF1 FOXJ1 FOXM1 FOXQ1 FPR1 FRZB FSTL1 FSTL3 FUT3 FXYD3 FXYD6 FYN FZD1 FZD7 G0S2 GABARAPL1 GABRP GADD45B GALE GALNT10 GALNT14 GAP43 GAS1 GAS6 GAS7 GATA3 GATA5 GATA6 GATM GDF15 GEM GFPT2 GGT6 GHR GIMAP1 GIMAP4 GIMAP6 GIMAP7 GIMAP8 GINS2 GJA4 GJA5 GJB5 GJB6 GLI2 GLIPR1 GLIS2 GLIS3 GLT8D2 GNA14 GNA15 GNAL GNAO1 GNAZ GNB4 GNG11 GNG2 GNG7 GOLT1A GPBAR1 GPC4 GPC6 GPM6B GPNMB GPR15LG GPR160 GPR171 GPR34 GPR65 GPR68 GPRASP1 GPRC5C GPT2 GPX2 GPX3 GPX7 GRB7 GREM1 GRHL1 GRHL2 GRHL3 GRK5 GRTP1 GSN GSTM5 GSTO2 GULP1 GYPC GZMA GZMK HABP4 HAND1 HAND2 HAPLN3 HAS1 HAS3 HAVCR2 HCK HCLS1 HCST HDC HEG1 HEPH HES1 HEYL HGF HIC1 HIC2 HK3 HLA-DMB HLA-DOA HLA-DPA1 HLA-DPB1 HLA-DQA1 HLA-DQB1 HLA-DRA HLF HMCN1 HMGCS2 HMMR HOOK1 HOXB5 HOXB7 HPSE2 HS3ST1 HS3ST3A1 HS3ST3B1 HS6ST2 HSD11B1 HSD17B2 HSD17B6 HSPA12B HSPA2 HSPB2 HSPB3 HSPB6 HSPB7 HSPB8 HSPG2 HTRA1 HTRA3 ICAM1 ID1 IER3 IFIT1 IFITM1 IFITM2 IFITM3 IGF1 IGFBP3 IGFBP5 IGFBP6 IGFBP7 IGSF21 IGSF3 IGSF9 IKZF1 IKZF2 IL10RA IL11 IL11RA IL13RA2 IL16 IL1R1 IL24 IL2RA IL32 IL33 IL6 IL6ST IL7R ILDR1 ILK IMPA2 INA INHBA INHBB INMT IQGAP2 IRAK3 IRF6 IRF8 IRS2 ISLR ISYNA1 ITGA1 ITGA11 ITGA5 ITGA7 ITGA8 ITGA9 ITGAL ITGAM ITGAX ITGB2 ITGB4 ITGBL1 ITIH5 ITK ITM2A ITPKB ITPR1 JAM2 JAM3 JAZF1 JPH2 JUN JUP KATNAL1 KCNAB1 KCND3 KCNE4 KCNG1 KCNH2 KCNIP3 KCNJ15 KCNJ8 KCNK3 KCNMA1 KCNMB1 KCNN4 KCTD12 KCTD15 KIAA1755 KIF20A KIF26B KIF2C KIF4A KITLG KLF12 KLF13 KLF2 KLF5 KLF9 KLHDC7A KLHL13 KLHL5 KLHL6 KRT18 KRT19 KRT20 KRT7 KRT8 KRT80 KRTCAP3 L1CAM LAD1 LAIR1 LAMA2 LAMA3 LAMA4 LAMB2 LAMC1 LAPTM5 LATS2 LAYN LCP2 LDB2 LEF1 LGALS1 LGI2 LIF LIFR LIG1 LILRB2 LILRB3 LIMS2 LITAF LIX1L LLGL2 LMCD1 LMO3 LMOD1 LNX1 LOX LOXL2 LOXL3 LPIN1 LPL LPP LRCH2 LRFN5 LRG1 LRIG1 LRP1 LRRC1 LRRC15 LRRC17 LRRC32 LRRK2 LSAMP LSR LST1 LTB LTBP1 LTBP2 LTBP3 LTBP4 LTF LUM LXN LY86 LY96 LYPD3 LYPD6 LYZ MACF1 MAF MAFB MAGEH1 MAL2 MAMDC2 MAN1A1 MANEAL MAOA MAOB MAP1A MAP1B MAP7 MAPK13 MAPRE2 MARVELD1 MARVELD2 MARVELD3 MATN2 MCAM ME1 MEF2C MEIS1 MEIS2 MEIS3 MEOX1 MEOX2 MFAP3L MFAP4 MFAP5 MFGE8 MFNG MGLL MGP MICAL1 MICAL2 MITF MKX MMD MME MMEL1 MMP11 MMP12 MMP19 MMP2 MMP3 MMP7 MMP9 MMRN1 MN1 MNDA MOCOS MOXD1 MPDZ MPP1 MRAS MRC1 MRC2 MRGPRF MS4A1 MS4A4A MS4A6A MS4A7 MSC MSN MSR1 MSRB3 MST1R MSX1 MSX2 MT1E MT1M MT1X MT2A MUC20 MXRA5 MXRA7 MYADM MYH11 MYH14 MYH3 MYL9 MYLK MYO1F MYOCD MYOM1 NADSYN1 NAP1L3 NAP1L5 NAV3 NBEA NBL1 NCALD NCAM1 NCAPG NCF2 NCKAP1L NDN NEGR1 NEK6 NES NEXN NFATC1 NFATC4 NFIA NFIB NFIC NFIL3 NFIX NGFR NHSL3 NID1 NID2 NINJ2 NKG7 NMT2 NNMT NOX4 NR2F6 NR3C1 NR3C2 NR4A1 NR4A2 NR4A3 NRP1 NRP2 NRXN2 NT5DC3 NT5E NTN1 NTRK2 NUAK1 NUDT11 NUF2 NUPR1 NUSAP1 NXPH3 OAT OCIAD2 OGFRL1 OGN OLFM1 OLFML1 OLFML2A OLFML2B OLFML3 OLR1 OMD OSBP2 OSBPL10 OSCAR OSM OSMR OSR2 OVOL1 OVOL2 OXCT1 P2RX1 P2RX7 P2RY13 P2RY14 P4HA3 PADI3 PAFAH1B3 PALLD PALM PAM PANX2 PAPLN PAPPA PAPSS2 PARVA PARVG PBX3 PCDH18 PCDH7 PCK2 PCOLCE PCOLCE2 PCP4 PCSK5 PDE1A PDE2A PDE4B PDE4D PDGFC PDGFD PDGFRA PDGFRB PDGFRL PDK4 PDLIM2 PDLIM3 PDLIM4 PDLIM7 PDPN PDZD4 PDZRN3 PDZRN4 PECAM1 PEG3 PELI2 PFKFB4 PGCKA1 PGM2L1 PGM5 PHLDB1 PHLDB2 PHLDB3 PHYHD1 PHYHIP PI15 PI16 PID1 PIK3AP1 PIK3CD PILRA PITX2 PKD2 PKIG PKP3 PLA1A PLA2G2A PLA2G2F PLA2G4C PLA2G5 PLA2G7 PLAC9 PLAGL1 PLAU PLAUR PLCD4 PLCL1 PLEK PLEK2 PLEKHA4 PLEKHA7 PLEKHG6 PLEKHH1 PLEKHO1 PLN PLS1 PLSCR4 PLTP PLXDC1 PLXDC2 PLXNC1 PMP22 PNMA1 PNMA2 PNMT PODN PODXL2 POF1B POLQ POPDC1 POPDC2 POSTN POU2AF1 PPARG PPFIBP2 PPM1K PPP1R12B PPP1R13L PPP1R14A PPP1R16B PRDM1 PRDM6 PRDM8 PRELP PRICKLE1 PRICKLE2 PRKCZ PRKD1 PRKG1 PRND PRNP PROM2 PROS1 PRR15 PRR16 PRRG4 PRRX1 PRRX2 PRSS16 PRSS22 PRSS23 PRSS35 PRSS8 PRTFDC1 PRUNE2 PSCA PSD PTGDS PTGER2 PTGER3 PTGFR PTGIS PTGS1 PTGS2 PTK6 PTPRC PTPRD PTPRF PTPRR PTPRU PTX3 PUSL1 RAB11FIP4 RAB15 RAB23 RAB25 RAB27A RAB27B RAB31 RAB32 RAB3IL1 RAB3IP RAB9B RAI2 RAMP1 RANBP3L RAP1GAP RAPGEFL1 RARB RARRES2 RASA3 RASD1 RASEF RASGRP2 RASL12 RASSF4 RASSF7 RBM24 RBMS3 RBP1 RBP7 RBPMS2 RCN3 RCSD1 RECK RECQL4 REEP1 REEP2 REEP6 REM1 RERG REV3L RFTN1 RFTN2 RGL1 RGMA RGS1 RGS11 RGS18 RGS2 RGS4 RGS5 RHBDL2 RHBG RHOB RHOJ RHOV RIPK4 RNASE1 RNASE2 RNASE4 RNASE6 RNASEH2A RNF122 RNF128 RNF130 RNF150 ROR1 ROR2 RORA RPL39L RRAD RRAS RSPO2 RSPO3 RTN1 RUNX1T1 RUNX3 RUSC2 RYR2 S100A14 S100B S100P SACK1A SACK1B SACK1C SACK1H SACS SAMD10 SAMD4A SAMSN1 SBK1 SCARA3 SCARA5 SCARF2 SCD SCG2 SCG5 SCN1B SCNN1A SCNN1B SCNN1G SCRG1 SDC1 SDC2 SDS SEC23A SELE SELP SELPLG SEMA3A SEMA3B SEMA3F SEMA5A SEMA6A SERINC2 SERPINA1 SERPINA3 SERPINE1 SERPINE2 SERPINF1 SERPING1 SETBP1 SFMBT2 SFRP1 SFRP2 SFRP4 SGCA SGCB SGCD SGCE SGIP1 SH2B3 SH2D3A SH2D4A SH3BGRL SH3BP1 SH3D19 SH3PXD2A SH3PXD2B SH3YL1 SHROOM2 SIGLEC1 SIGLEC10 SIM2 SIRPA SKP2 SLA SLAMF8 SLC14A1 SLC15A1 SLC15A3 SLC16A1 SLC16A2 SLC19A1 SLC22A3 SLC24A3 SLC25A10 SLC27A2 SLC29A2 SLC29A3 SLC2A1 SLC2A3 SLC2A5 SLC30A2 SLC37A1 SLC38A1 SLC39A14 SLC39A4 SLC40A1 SLC43A1 SLC43A3 SLC44A3 SLC44A4 SLC44A5 SLC4A11 SLC6A8 SLC7A4 SLC7A7 SLC9A2 SLC9A9 SLCO2A1 SLCO2B1 SLFN11 SLIT2 SLIT3 SLITRK6 SLMAP SMARCD3 SMOC2 SMTN SNAI1 SNAI2 SNAP25 SNCG SNED1 SOCS2 SOCS3 SOD2 SOD3 SORBS1 SORBS2 SORCS2 SORL1 SOX17 SP6 SPAG4 SPAG5 SPARC SPARCL1 SPHK1 SPI1 SPINK1 SPINT1 SPINT2 SPIRE1 SPOCK1 SPON1 SPP1 SPRR1A SPRY1 SRC SRGN SRPX SSH3 SSPN ST14 ST3GAL6 ST6GAL1 ST6GALNAC5 ST6GALNAC6 ST8SIA1 STAB1 STAP2 STARD10 STARD13 STARD8 STC1 STEAP1 STEAP3 STEAP4 STMN2 STMN3 STOM STON1 STX2 STXBP1 STXBP6 SULF1 SULF2 SVIL SYDE1 SYNPO2 SYT11 SYT17 SYT8 SYTL1 TACC1 TACC3 TACR2 TAGLN TBC1D10C TBX1 TBX3 TBX4 TBXAS1 TCEAL2 TCEAL3 TCEAL7 TCF21 TCF4 TCF7L1 TCL1A TCN1 TDO2 TEK TFF1 TFPI2 TGFB1I1 TGFB2 TGFB3 TGFBI TGFBR2 TGM2 TH THBS1 THBS2 THBS4 THRA THY1 TIE1 TIMP1 TIMP2 TIMP3 TINAGL1 TIPE3 TJP3 TK1 TLCD1 TLL1 TLN1 TLR1 TLR8 TM4SF1 TM7SF2 TMC4 TMC7 TMCC3 TMEM100 TMEM119 TMEM125 TMEM154 TMEM158 TMEM163 TMEM176A TMEM40 TMEM45A TMEM45B TMEM54 TMEM79 TMEM97 TMOD1 TMPRSS2 TMPRSS4 TMTC1 TNC TNFAIP2 TNFAIP3 TNFAIP6 TNFRSF11B TNFRSF19 TNFRSF1B TNFRSF21 TNFSF13B TNFSF4 TNS1 TNS4 TOP2A TOX TP53INP2 TPD52L1 TPM1 TPM2 TPP1 TPSB2 TPST1 TPX2 TRAF4 TRAK1 TRAM2 TRIM22 TRIM29 TRIM31 TRIM47 TRIP13 TROAP TRPC1 TRPS1 TRPV2 TSC22D1 TSC22D3 TSEN2 TSHZ3 TSPAN18 TSPAN2 TSPAN4 TSPAN6 TSPAN7 TST TTK TUBA1A TUBB2B TUBB6 TUFT1 TWIST1 TWIST2 TXNRD1 TYROBP UBE2C UBE2E2 UCHL1 UHRF1 UPK1A UPK1B UPK2 UTRN VAMP5 VASH1 VASN VAV3 VCAM1 VCAN VCL VEGFA VEGFC VGLL1 VIM VMO1 VPREB3 VSIG2 VSIG4 VWF WAS WDR72 WDR86 WFDC1 WIPF1 WNT2 WNT5B WNT7B WWC1 WWTR1 XDH XPNPEP2 ZBTB16 ZEB1 ZEB2 ZFHX4 ZFP36 ZFPM2 ZMYND8 ZNF165 ZNF25 ZNF440 ZNF469 ZNF521 ZNF532 ZNF750 ZSCAN16 ZYX
